Gene lists read by software from the paper's tables and supplementary files (Rummagene). Names were converted to human gene symbols, whatever the organism studied; row order is not kept.

Genes (23): MYC, TFF1, MCM2, SOX9, FABP1, TACSTD2, SCD, SOX2, SHH, GATA4, CDX2, GATA6, MUC2, CDKN2A, MUC5AC, CDX1, EGFR, TFF2, CDH17, TFF3, MUC6, NR1H4, AMACR
Column: main.nxml-Table_1-Marker

Genes (26): MUC13, CDX1, PDX1, MUC5AC, CEACAM5, CDX2, LTF, CDH17, AQP5, TACSTD2, PROM1, MUC2, TFF3, CD44, MUC1, TFF1, MUC6, PRB1, SOX2, FABP1, MME, ANPEP, TFF2, SCD, SOX9, DMBT1
Column: main.nxml-Table_2-Protein

Paper: PMC12513315
